Paper: PMC10167541
Gene lists read by software from the paper's tables and supplementary files (Rummagene). Names were converted to human gene symbols, whatever the organism studied; row order is not kept.

Column: mmc1.docx-3-Genes; mmc1.docx-4-Genes
Genes (43): ADORA1, ADRA1A, ADRA1B, ADRA1D, CHRM1, CHRM2, CHRM3, DRD1, GABRA1, GABRA2, GABRA3, GABRA4, GABRA5, GABRA6, GABRB1, GABRB2, GABRB3, GABRD, GABRE, GABRG1, GABRG2, GABRG3, GABRQ, GABRR2, GRIA1, GRIA2, GRIA3, GRIA4, GRIK1, GRIK2, GRIK3, GRIK4, GRIK5, GRIN1, GRIN2A, GRIN2B, GRIN2C, GRIN2D, GRIN3A, GRM2, GRM3, HTR1A, HTR2A

Column: mmc1.docx-5-Genes
Genes (40): ADORA1, ADRA1A, ADRA1B, ADRA1D, CHRM1, CHRM2, CHRM3, DRD1, GABRA1, GABRA2, GABRA3, GABRA4, GABRA5, GABRB1, GABRB2, GABRB3, GABRD, GABRG1, GABRG2, GABRG3, GABRQ, GRIA1, GRIA2, GRIA3, GRIA4, GRIK1, GRIK2, GRIK3, GRIK4, GRIK5, GRIN1, GRIN2A, GRIN2B, GRIN2C, GRIN2D, GRIN3A, GRM2, GRM3, HTR1A, HTR2A
